Source: Rummagene, which extracts columns of genes from supplementary tables. Genes are given as human symbols even where the study used another organism, and not in the table's order.

Genes (23): AGPS, AGR2, AHCYL1, ATP1B1, CBX5, CTSC, DHRS7, FKBP1A, FOLH1, GPD2, GSTM3, LDHB, MAPK1, MARS2, NCAM2, NHERF2, OTUD6B, PDCD4, PDXDC1, PTGR1, SCCPDH, SNX3, VTA1
Column: 41417_2024_Article_822.nxml-Table_1-Gene_symbol

Genes (103): ACADM, ADH5, AGPS, AGR2, AHCYL1, AIDA, AKAP1, ALB, ANAPC7, ARMC10, ATP1B1, ATP2B4, BLVRB, CBX5, CCS, CFL2, CNOT1, COG5, COQ3, CSK, CTSC, DCTPP1, DECR1, DHRS7, DYNLT1, ETFDH, FADS2, FKBP1A, FOLH1, FSCN1, GAGE2E, GFM2, GPD2, GPT2, GSTM3, H1-2, HDHD5, HK2, HNRNPDL, HSD17B12, HSPH1, IPO11, KIF2A, LAS1L, LDHB, MAP1B, MAPK1, MARCKSL1, MARS2, MMS19, MOGS, MRPL23, MRPS28, MYH10, NCAM2, NDC1, NDUFA12, NFIX, NHERF2, NOC4L, NONO, NQO1, OTUD6B, PAFAH1B3, PDCD4, PDXDC1, PEX19, PIH1D1, POLE3, POLR1C, PPIH, PRDX6, PRPS2, PRUNE2, PSPC1, PTGFRN, PTGR1, RPS6KA3, RUSF1, SCCPDH, SDF2L1, SDSL, SH3GLB2, SKP1, SLC27A2, SMC2, SNX3, SQSTM1, STUB1, TERF2IP, TMPO, TPD52L1, TSNAX, TUBB4A, UGDH, UGT2B17, UQCRC2, VPS26A, VTA1, WARS2, YWHAH, ZNF428, ZNRD2
Column: 41417_2024_822_MOESM2_ESM.xlsx-S_Table8_-_EPCART-del_proteins-Unnamed_2

Paper: PMC11489079
